Paper: PMC7888650
Source: Rummagene, which extracts columns of genes from supplementary tables. Genes are given as human symbols even where the study used another organism, and not in the table's order.

Column: ppat.1009294.s012.xlsx-Sheet1-Unnamed_2
Caption: we examined proteins differential expressed between vIRF1- and pHAGE-transduced cells by mass spectrometry analysis (**S1 Table**)  The cellular proteins dysregulated >1.5 folds in HUVECs expressing vIRF1.All dysregulated >1.5 folds proteins in HUVECs expressing vIRF1 were listed in this table including previously published ones (Li W et al. PLoS Pathog. 2019 Jan 30;15(1):e1007578).(XLSX)  Click here for additional data file
Genes (162): MYH7B, ASPH, ATP1B3, FKBP10, FN1, ATPAF2, PLOD1, CANX, SLC25A24, GANAB, PTRH2, UGGT1, SLC3A2, DNAJC25, ASAH1, ITGA2, SEC22B, ERLIN1, CAST, MICAL2, GLTP, ANP32E, PLS3, HPRT1, NNMT, CSRP1, CMPK1, POGLUT3, IMPDH2, CD82, DR1, VDAC3, H2AJ, ENSA, PPA1, RAB32, CAPZA1, CTPS1, PGD, GDPD1, FASN, SFXN1, ANXA5, NASP, SLC16A1, VPS4B, MGAT1, PHGDH, NAPB, CRELD2, MRPS6, APOL2, INTS3, TOP1, TGM2, ITGB4, PBRM1, MRM1, SPAG9, GLS, GLRX3, LACTB, CBFB, PGAM1, ENO2, DRAP1, PTMS, PLP2, HMOX2, H1-2, CDYL, PPP1R18, NDRG1, TGOLN2, KRT8, ACOT7, P4HB, ATP6V0D1, APMAP, ALDH7A1, TMSB10, SOD2, TFAM, HMGN2, MYADM, RBM4, AHCY, MDH1, COMT, PLOD3, KLHL3, TPBG, SUB1, GLG1, FAM50B, H1-0, PTGES2, SEC63, DBN1, FDPS, OCLN, A2M, NCEH1, CALU, ANXA8, NAMPT, CBX5, BCL2L13, CROCC, ANXA6, DNMT1, TXNL1, KIAA0319, ECH1, ST13, PEPD, HMGB1, ACTN1, NDUFB1, CDCP1, RPL18, SYTL4, RANBP1, SLC7A5, TRMT44, COXFA4L3, RAB10, LPCAT1, NAP1L1, FLOT2, ME2, PFKP, RAD50, TPM2, CYC1, RPRD1B, TOR1B, ANXA3, EZR, CAVIN1, LNPK, PABPC1L2A, RAP2B, EHD2, HMGB2, SDCBP, ITGAV, LEF1, CCNK, PREB, CLIC4, EMC8, KRT18, OTOA, BLTP1, CAV1, HMGB3, MVP, FABP5, ALDH1A3, BASP1, TXNDC5
